Paper: PMC4868752
Gene lists read by software from the paper's tables and supplementary files (Rummagene). Names were converted to human gene symbols, whatever the organism studied; row order is not kept.

Column: oncotarget-07-6231-s002.xlsx-Hoja1-Gene_Symbol
Caption: tumors (Figure 7A). Quantitative comparison of both conditions defined 150 (fold change of 1.5, **Supplementary Table 1**)
Genes (73): ATF7IP2, TTN, TSPYL2, VASH1, ANKRD31, CCDC141, AGPAT4, HSPA9, OR4K5, CCDC175, DGKH, CFH, CST7, SLC66A1, ZNF385A, PAG1, AKR1C8, RASGRP3, ATP11A, PRDM6, MFSD6L, HSPA6, PTGER3, SCD, GPR34, PLA2G2E, SMAD6, STRIP2, SLC18A2, HMGCS1, ANXA3, SLC35D1, RGS16, ENC1, STK32A, HBG1, IGFBP5, SLAMF6, RBM41, SLC37A1, ITGA5, TSPAN33, LIF, NREP, SMAD7, TLDC2, ANK2, HPGDS, CDH5, SCN9A, ITGA2, MOB1B, KCNK1, SEL1L3, EPB41L4A, BAMBI, CRISP3, GPR65, GSTM4, RGCC, ANGPT2, ABCC3, PTPN13, CR1, HEY1, SLC45A3, FRAS1, F2RL2, CDK15, NID1, ERVFRD-1, FOSL1, OR4F21
